Paper: PMC4896384
Gene lists read by software from the paper's tables and supplementary files (Rummagene). Names were converted to human gene symbols, whatever the organism studied; row order is not kept.

Column: v1.xml-Table_2-Kinase
Genes (14): AAK1 AURKA BMP2K CAMKK2 FER FES GSK3B KIT MAP3K11 PIM1 PKN1 PRKAG1 SYK TBK1
